Source: Rummagene, which extracts columns of genes from supplementary tables. Genes are given as human symbols even where the study used another organism, and not in the table's order.

Genes (6): CD7, CCR4, CD38, CD52, CD5, CD4
Column: 40164_2022_Article_368.nxml--Target
Caption: Table **1**  CAR-T-, mAbs- or BTCE-based therapies currently under clinical investigation for T-ALL treatmentCD4CD5CD7CD38CD52CD194

Paper: PMC9828428
